Gene lists read by software from the paper's tables and supplementary files (Rummagene). Names were converted to human gene symbols, whatever the organism studied; row order is not kept.

Genes (7): BAX, GAPDH, IL10, IL12A, IL4, IL6, PTGS2
Column: fcell-08-00646.nxml--Genes
Caption: Primers were obtained from earlier published reports and the primer sequences are shown in **Table 1**  The genes and primer sequences used for real-time quantitative reverse transcription PCRGAPDHIFN-γTNF-αCOX-2IL-6IL-8IL-16IL-12AIL-4IL-10BAXBCL-2SURVIVIN

Paper: PMC7391788
